Source: Rummagene, which extracts columns of genes from supplementary tables. Genes are given as human symbols even where the study used another organism, and not in the table's order.

Genes (8): KRT16 KRT17 KRT18 KRT19 KRT20 KRT23 KRT24 KRT25
Column: 12889_2019_7229_MOESM2_ESM.doc-2-Answers_2
Caption: constructed after reviewing several survey questionnaires in this field including Global School Health surveys [**2**]  Questionnaire (in English) (DOC 253 kb)

Genes (9): KRT15 KRT16 KRT17 KRT18 KRT19 KRT20 KRT23 KRT24 KRT25
Column: 12889_2019_7229_MOESM2_ESM.doc-2-Answers_3; 12889_2019_7229_MOESM2_ESM.doc-2-Code
Caption: constructed after reviewing several survey questionnaires in this field including Global School Health surveys [**2**]  Questionnaire (in English) (DOC 253 kb)

Paper: PMC6659286
